Paper: PMC11201393
Source: Rummagene, which extracts columns of genes from supplementary tables. Genes are given as human symbols even where the study used another organism, and not in the table's order.

Column: cells-13-01056.nxml-Table_2-Unnamed_0
Genes (100): VPS37D SOBP SOX18 LITAF IFT88 PALM BNC2 KRT17 CHCHD7 C1QTNF1 GLI2 VASH2 ALYREF RAB28 UBAC2 MMP11 DIO2 ATP5PB FBN3 TBX1 EDN1 SLC7A2 GJB6 GALNT15 C1QA TGFB2 FAM234A OSCP1 DSC2 TUBA1A ACAA2 ALCAM COA3 LEF1 PROCR CHGA PTCH1 CCDC152 ACADL HDGFL3 PNMA1 SYNJ1 FMO2 NNMT CREB5 SOX4 IGF2BP2 TRIL STMN1 VCAN SETBP1 RBP1 COA7 DCLRE1A TMEM176B MGAT5 LGR5 TGS1 IRX1 ADAM23 TMEM217 LRRCC1 MARCKSL1 RGCC SH3BP4 PTCH2 SLC38A12 INPP4A NUDCD1 ARPC1B IRS4 UST FSCN1 BASP1 DCP1B SCAMP5 CSPG4 ABI3BP MPPED1 MEX3A RAC3 SKIC2 LRIG3 SLC9D1 GPX8 TM4SF1 PLAG1 GRM5 PELI2 SHOX2 NXN PYCR2 IGF2BP1 SLCO2A1 CAV1 SPON2 LTBP1 DUSP10 RUNX1T1 LPL
